Paper: PMC12502296
Gene lists read by software from the paper's tables and supplementary files (Rummagene). Names were converted to human gene symbols, whatever the organism studied; row order is not kept.

Column: 40246_2025_Article_829.nxml-Table_1-Protein
Genes (8): CD33 SECTM1 OCA2 B4GALT1 CLEC11A CBR1 SORD C4BPA

Column: 40246_2025_Article_829.nxml-Table_2-Gene
Genes (5): B4GALT1 SECTM1 C4BPA SORD CBR1

Column: 40246_2025_Article_829.nxml-Table_4-Exposure
Genes (5): CCL11 CCL19 CCL8 C4BPA TSLP

Column: 40246_2025_829_MOESM3_ESM.xlsx-Supplementary_Table_2-Supplementary_Table_2_DEGs_in_Eosinophils_were_identified_by_single-cell_analysis
Genes (290): SRPX2 CD79A LCN2 AREG PTPN7 TOX2 SERPINB10 CXCL8 CORO1A SERPINE1 CSKMT TM4SF1 DHRS9 NCOR2 GCNT1 BCAT1 HLA-DRB5 ROBO1 NOS3 MELK KCTD14 CD27 MIA EMP1 TNFRSF25 SEZ6L2 MAFF ISG15 CAV1 XAF1 EDA CD96 OAS1 STYK1 BCL2 PXDN GAPT TMEM163 TNFRSF13B LYZ CCL18 SOX14 CCL17 GPR183 HOXC6 RGS1 BCL2L11 SLC1A3 BCL3 MXRA8 CCL21 PITX2 CXCR3 CCL28 MS4A1 SPINK13 CHL1 ADAMTSL2 CD22 ITM2A CLDN2 LTB COL6A3 CXCL13 EPSTI1 PROC CLDN23 CDCA7 SHISA8 IFIT1 CTLA4 ADAM28 TNNI2 PAG1 CHI3L1 ALOX15B CNR2 PIGR XDH LIMD2 CSAG1 CNIH3 SAA1 TBC1D4 SLFN12 TTR CDH13 LGALS1 HBG2 SIRPG TRAF3IP3 CXCL1 P2RY10 CCR7 ADAP2 AURKB GPRC5A SPOCK2 INPP4B KRT13 DGKA CRABP2 TRIM31 DNAJC12 P2RX5 KLHDC7B SEPHS2 NT5E SERPINB2 SOX21 FLRT3 TAMALIN BST2 FOXP3 ELANE TMEM40 FABP4 DCT SAMSN1 CXCR6 HDAC9 CMTM3 CTHRC1 FN1 MAPK12 MUC21 SAA2-SAA4 SLC1A5 ENPP3 APOL3 CEACAM5 ST6GAL1 JAK3 HLA-DOA ICOS UST HERC6 CRLF1 CD37 KRT23 CD3D ICAM1 TRPM2 CMYA5 CARD16 TMIGD2 ADIRF ADGRF1 PCDH7 CDK1 DUOXA2 HPGD DUOX2 H2AC19 HOXC11 SKAP1 QPRT MUC3A MAP2K6 NID1 PDCD1 DAPK1 USP18 IFITM1 ERN2 PSCA MTUS2 IP6K3 MACROD2 ATP6V0A4 SETD7 IFI27 SUSD2 CD2 TBC1D1 C8A SLC15A2 TMEM229B IL2RG IFNG KHDRBS3 CPM GIMAP2 CD69 SIX2 TSHZ2 CHIT1 IL2RA SLC4A11 PTN ZEB1 TNFRSF18 LRRN1 IFI44 CD1B TOX3 UBD PLVAP SLC28A2 HBA1 TEX26 ACHE GPC3 CD79B GABRP CX3CL1 MMP12 TESC KCNA1 SLC6A14 HABP2 IFI44L ANXA6 BAALC ITIH6 ZG16B IFI6 HBA2 COL3A1 SERPIND1 ASIC1 CD7 CXCR4 ANK1 SLC16A7 ERRFI1 ARHGAP9 ALDH1L1 PPBP B3GNT3 CAND2 SPP1 H2AC20 NAPSA EGLN3 SCG3 TNFRSF9 AQP1 HLA-DQA1 CD3E TMEM37 FZD8 CCR4 TP53AIP1 LARP6 PGC PTTG1 MAGEA12 IL32 IL33 SCGB1A1 INHA SLC16A9 SIT1 CXCL14 IKBKE MB CXCL5 CD70 RHOH RGS10 FAM3D H1-3 TNFRSF4 H3C10 PITX1 IL4I1 CD40LG BATF GSDMB POGLUT2 MUC13 SFTPC PSTPIP1 PLAT HLA-DQA2 KRT15 SAA4 TNFRSF12A SMC1B FUT3 SAA2 OAS2 HLA-DQB2 COX7B2 MCM2 H2BC9 PHEX HPN TIGIT

Column: 40246_2025_829_MOESM3_ESM.xlsx-Supplementary_Table_3-Supplementary_Table_3_DEGs_in_Macrophages_were_identified_by_single-cell_analysis
Genes (86): MIF CES1 MT1M MT1G PRMT8 CCL20 KLRD1 AKR1C2 PTGDR ITGA8 RRAD ANP32B PDIA6 KLRF1 IL6R GPX2 NKG7 EREG S100A11 XAGE2 NDUFB5 ZFP36 SAT1 CXCL2 PERP WIF1 GZMH SAMD3 SCGB3A1 PTGS2 KLF2 AKR1B10 CCL4 P2RY8 CD244 FPR1 PGC PPP1R15A HLA-DRB1 CST7 RGS2 CCL5 ANXA1 FOS CLIC3 C11orf96 GNLY TBX21 FGFBP2 RGS13 PLIN2 FCRL6 PRDX1 AQP3 NFKBIA GZMK LMNA JUND SCGB1A1 MT2A CD247 KLF6 GAPDH SPARCL1 RPL39 PRF1 FABP4 CXCL8 MNDA SPP1 HLA-DMB GZMA C16orf54 MT1E HLA-A FXYD3 HLA-B ICAM4 HPR RIMS1 JUN HLA-C PPP1CB CD9 VIM BATF

Column: 40246_2025_829_MOESM3_ESM.xlsx-Supplementary_Table_4-Supplementary_Table_4_DEGs_in_Monocytes_were_identified_by_single-cell_analysis
Genes (2161): ZBTB32 RSPH14 EPB41L4B CCL28 CAMP SYT7 SPAG17 FERMT2 SPEF1 GAS2L1 SPATA4 TNFAIP2 MT1G ADAM19 GPC4 MCEMP1 REEP1 CFAP300 IL1A LAIR2 CYTL1 ROPN1L ATP10A CFAP61 CHRNA1 GARIN1A CKM SPTB MT1A A4GNT PTPRT SLC1A1 CACNG6 SPMIP8 MFSD6L GEM CST7 HAL CD200R1 SAXO2 BPIFA1 HP TRIM29 RBP1 TMEM26 CDT1 ATF7IP2 CLTRN TXK ACOT2 GAS7 ACE SMIM10L2A FAM110C BRDT PDLIM1 SOD3 KIF15 ACVRL1 SPAG4 S100B NRN1 CRIP2 NCMAP SALL2 PCDH7 NRSN2 RHBDL2 EPSTI1 ZBED2 VPREB3 TSPAN13 CTSG KIFC1 ARX SULT1C2 NCEH1 IGF1 SLCO2B1 PDK4 SPAG6 ACHE DRC7 MAP3K19 ENHO CHI3L2 COL6A3 ADAT2 LAPTM4B S100A3 SHC2 H2BC13 ATAD3C ANKFN1 CCL22 STAP1 TRAF1 SLC2A5 RXRA FCAR TCAF2 NKD1 CRISP2 PFN2 TBX21 CFAP95 SPINK13 IQUB GATM UHRF1 FOXM1 NECTIN4 FCER2 TREM1 DACT3 SIGLEC12 SH3RF2 SCEL KIAA2012 TRPM2 SCN2A MEST A4GALT HMSD CDC20 RGS17 CENPE ADAMTS15 PLCL1 GLIPR2 S100A14 ATP8B4 HERC6 SERPING1 KCNH2 CD109 JUP GSTA1 CSPG4 SLC27A3 PPP1R42 ADAMDEC1 KLRD1 HMGB2 SLC22A3 TCTN1 CENPI PZP TMCC3 IQSEC3 NINL C1QL1 HMGB3 PDCD1 PPP1R3G KLHDC7A NMU FMO2 PAK3 CNOT12 CCNB1 SPOCD1 BEX2 TMPRSS2 ANGPT4 PTGER2 CD1B DNER DYDC2 MNMIP1 PRF1 CMC1 KDM5B H3C7 RASGRP2 DCSTAMP TGFB1I1 CFI C1orf226 MYBPC3 CTBP2 CDC42EP2 GPSM1 CAPS STX11 ERC2 C16orf89 PLEKHG4B PTPRH RLN2 H2BC14 ITGB3 MYBL2 C3 KIF18A C22orf15 LRRC43 SYCE3 CYP2D6 CCDC144A FUT3 SVOPL MPV17L NXF3 TNFRSF18 KCNJ16 ITGB8 STAB1 SPATA17 DAW1 FNBP1L FCN3 MDH1B GADD45A DYNLRB2 PODXL2 CCDC160 SEPTIN11 CTSW MATK NCAPH RUBCNL SLC24A3 CCDC81 LILRB3 CPE CCIN SLC5A2 PALD1 LRG1 CRABP2 SCGB3A2 FCGR3A MROH7 H4C2 PPIL6 TMEM231 LRRC32 NOS3 HEY1 OLFML2B SMOX DUSP4 LCT CDK1 NPFFR1 PPFIA4 FERMT1 FTH1 TNFRSF9 TEX14 MAP6 RIBC1 PLEK2 NBL1 PCARE FGFBP2 MUC21 ITM2A H2AC13 SCG5 ANKRD22 OLFM2 CD2 C7orf57 BFSP1 PRTN3 FAM81B ERCC6L PLA2G2C PADI4 FABP3 CXCL5 CIMIP5 CFAP69 MCAM SNX22 NDFIP2 NBPF3 MEIKIN CXXC4 CIMAP1C GCNT4 MPDZ GAS2L2 ADAM17 MSI2 KIR2DL3 UTS2 CFAP52 ENPP3 PNPLA6 FEZ1 IL18R1 UBE2C CKAP2 NDNF OSBPL5 PDIK1L SLC30A1 ADAM12 COL1A2 CFAP91 CDC14A C20orf202 CDHR4 CDHR3 CD207 NTRK2 DRC12 FAM227A H1-4 FSCN1 PXDN HLF SLAMF7 CFAP90 BATF BEAN1 KNDC1 MYO7A CTSV KIF20A HS6ST2 SFTPD MZB1 NDN SHCBP1 COLGALT2 PBK TMEM156 NAPSA C8B ODAD4 H2AC15 TAGLN IRF4 ADCY6 RBM11 HS3ST2 CROCC2 SMOC1 MARCO GAA PROM2 NME5 SMYD3 KIF4A H3C10 ACOX2 ACE2 H2AC16 VSIG1 POU3F1 STOML3 IL18RAP MCM10 BDKRB2 USP43 STMND1 MTCL1 GFOD1 JSRP1 CLDN1 TUSC3 PTCRA AIM2 TMEM176A KRT1 SCARF1 DNASE2B OLFML3 MUC1 PACSIN3 SLC2A12 COXFA4L3 B4GALT6 LCN12 ANKRD33B GALNT5 CD177 PPP1R1B PDGFD CPA3 IGFL2 RBP7 RNF43 EME1 CACNB3 ANOS1 PRSS16 VWA1 CLDN2 DNAH9 DRC3 FABP4 FFAR2 RGS22 BIRC5 LYPD5 KRT86 MAD2L1 C19orf81 DNAJB13 C1orf21 TAL1 CD244 PHLDA3 STXBP2 TACR2 C1QTNF6 P2RY6 CCDC17 SLC22A4 CCL15 CDH5 GAMT ZWINT CREB3L1 TTLL10 TMEM176B VWA3B TROAP ETV7 PGC PLOD2 MREG PLPP1 HDC CCDC13 SAMD12 COL22A1 CRNN CADPS PRSS36 PKMYT1 ALDH1A3 SCN7A FOXP3 MYEF2 CFAP161 PYCR1 DEPDC1B BUB1 COL17A1 AGBL4 CFAP126 CRYBB1 DBNDD1 CD1E CFAP206 CC2D2A RGS13 TSPAN2 PLBD1 FBXO5 PARM1 HGF SOX6 ADTRP IL13 H1-0 LRP1 C6orf118 RSPO3 C1orf141 EPCAM SYTL4 TMOD1 KPTN MACIR TM4SF4 CYP27B1 PTK7 PRSS57 ZC3H12C P2RY14 INKA2 EZH2 CD27 H4C15 PKP3 CCR6 HOXC9 LGALS3 CDCA8 FOLR2 ABCA1 COL3A1 ERBB4 IZUMO4 SLC6A20 MEX3B ACOT4 NEK11 CPNE7 MS4A14 ANLN ENTPD1 LRRC74B CEACAM8 CFAP45 AMHR2 HMMR ENTREP1 SUSD2 MMS22L GADD45G CLNK PCSK1N CDK15 NREP SCN9A ENPP5 DRC5 NT5E SPRR3 ADGRA3 C11orf97 GATA1 DNAAF8 CHEK1 ARHGAP39 DPF3 OPRK1 PARPBP ORC1 RNASE2 TMEM25 RAMP1 KCNH3 IQSEC1 MORN5 DUSP16 ROR1 CA4 SCD5 AQP7 TNNC2 GRTP1 FLNA RAD54B GNA11 MMP7 MUC12 CD160 CCL21 IQGAP3 LILRB2 CCDC121 KIF18B PTGDR PROC POSTN PDK1 C11orf16 SLC26A9 FCGR3B LTB PACRG MUC4 HLA-DOB SLC27A2 KDF1 SKA1 FPR2 BPIFB1 PLA2R1 LGR6 CAPN8 SLCO4A1 TMIGD3 FAM167A PRSS21 PRDM5 OIP5 KIAA0319 SLC15A3 CAVIN4 DNPH1 WNT5A COL18A1 ELSPBP1 RHEX RASAL2 DTL CDH23 CTTN PLEKHG3 NEIL3 FOXO6 PALMD DTHD1 LRRC10B PGM5 GSTA3 RASAL1 AQP9 AURKB LRRC73 PDLIM3 PDZK1IP1 SFTA2 LRRC46 EMID1 GINS2 TMPRSS4 FAM111B SDC1 CHST6 CD163 HASPIN B9D1 P2RY10 CLSPN H2AC17 ACOT11 HOXB3 DIPK1A SIT1 GPRASP1 CFAP96 REEP2 ARHGAP40 SLC7A8 CFAP100 RSAD2 RP1 SCGB1A1 ITGB5 PEG3 P2RX5 CLU SAMSN1 KLHL29 DDO CEP55 FAM169A TLR10 KCNS3 ATP6V1C2 RCAN2 ESCO2 LSAMP SGPP2 CCDC60 CPB2 TP53INP1 PANK1 CD164L2 TK1 DNAH6 TNFRSF13C H1-5 LARGE2 ENPP1 OSBPL11 ADISSP SDK2 RPH3A ENPP4 CMTM2 PDGFA BMP3 PAPLN CDKN3 CDC45 SLC7A6 SP5 SPRR2A TBX3 CXCL13 CENPA MMP19 CCSER1 AQP5 AOC3 PLEKHG4 ELAVL4 C2CD4A UBD HLA-DRB5 CTXN1 TTC38 ARHGAP11A GGT6 TYMS INAVA MGAT3 PIERCE1 DNAI1 ENO2 H1-1 PLTP ERICH3 MAL2 PTTG1 TRIM25 GPR183 BUB1B PLAU FOXB1 TMEM47 SECTM1 PRAME CCDC141 PRR15 TMCO2 NFATC4 HPGDS EPHX2 TRIB2 BLM NDC80 CARD10 IL26 LILRA5 ZBBX CYP3A5 COL9A2 FGF14 TNFRSF8 MMP14 MDK SLC35F3 RAB36 ADAMTS7 HHIP MYO1D ABCB4 DIRAS3 SERPINH1 MS4A8 ASPHD1 RALA FN1 TNNI2 APLP1 FLT1 DNAI2 PIK3R6 ADGRF1 ZNF618 INHBA CRMP1 ETV4 MUCL3 ZG16B CELA2B B3GALT2 LILRA6 KIF20B SV2A ANO9 DNAAF4 CFAP144 H2BC5 CSF3 RASSF9 ECT2L ADGRE1 EFCAB10 NR5A2 MMEL1 ZNF512B FCRL5 RANBP17 CYGB SLIT1 SLC6A4 OMG FPR1 KNL1 TBC1D4 PRC1 PBX1 STOX1 PTP4A3 SLC19A3 MYEOV JAKMIP2 FOSL1 CCNB2 TMEM44 BACE1 RNF212 ELFN2 HBG2 H2AC12 ST18 SPC25 ALDH2 AKR1C2 CBX5 TICRR IRX2 BANK1 APOBEC3A CLMB DCBLD2 MORN2 CAMK1 CIMIP2B SMPDL3B G0S2 TNNI3 LRRC2 CLCF1 IFNL1 MAP10 LRGUK GOLGA8A SRGAP3 ALDOC MEFV RHPN2 MUC15 PLAC9 SLC18A2 SH2D4B ANKRD66 PRELID2 CCR4 CD200 CCDC40 SERP2 ADCY9 RNF207 MUC3A ZEB1 NCAM1 IGLON5 TLCD2 CEACAM5 C1orf87 MYOM2 HELLS H4C9 E2F8 DLGAP3 SMC1B MT1M KLHDC7B MT1H KIF14 CXCL1 KISS1R C6 HORMAD1 TUBB6 CIART NCOR2 SMIM24 JCAD CCL19 TOM1L1 GNAL SLC25A34 DNA2 C11orf21 NEK5 OSCAR GPR39 SLC31A1 S100A8 HMOX1 NLGN4Y DNAAF1 DZIP1 ZNF229 GSTA2 MS4A2 ACO1 WDHD1 PPARG PLD6 ZNF469 PLAAT1 VWA7 TGFBR3 LTA WNT3 CADM1 ANXA8 COL8A1 CFAP47 MYBPHL LDLRAD1 CBLC CXCL3 CA8 AMPD3 EMCN MYO1B TMEM54 GNLY XDH ADAMTS14 MRC2 LAYN BEX3 SRXN1 CPNE5 VSIG4 FGD5 SOX2 ITPK1 BNIP5 GLIS3 MAML1 VAT1 SEMA7A PRUNE2 RASGRF1 NAMPT LRRC75B PITPNM3 PIGR ARMC3 NEURL1 FUT8 RAB44 TMEM98 PLEKHG1 CLECL1 TNNI1 ADGRE5 TMEM92 ANKS1B ESYT3 RAB33A TPPP TSPO GREB1 PRKD1 LMNA CD180 ALKAL1 SLC47A1 DES CIBAR2 TTC29 SYNGR1 NTRK1 TEDC2 GAL3ST4 LTBP2 FAAH2 TP53INP2 CIMAP3 SAXO4 WDR49 CLCN4 SSTR2 HEY2 PRR29 H1-3 ARHGEF16 TLE1 HSD17B6 IGF1R TMEM233 PPP1R3C KRT72 ATF5 IL3RA B3GNT3 ICOS WNT10A CALHM6 KLK10 USP28 PILRA SARDH TCF7L2 INKA1 MYO1A IL9R ZNF660 ADGRG3 MERTK PALM2AKAP2 ITGA9 BBOF1 GCNT3 BICDL1 LILRB1 FANCI DNAH5 EPOP SERPINE2 SPINK1 WFIKKN1 TMPRSS3 PLAAT2 SUSD3 CENPK ATP8A2 HOATZ MACROH2A2 KRTCAP3 CTSH HBG1 SH3BGRL2 SPATA32 C1orf54 C8orf34 PMEPA1 STAM CXCL8 CYS1 NLRP12 THAP10 AK7 PDE3B GGT5 PTGIR VSTM2B AKAP19 ATP1A4 PGLYRP1 CLDN8 KLRF1 CLEC5A FFAR4 CENPM BIRC3 PCOLCE2 ZNF750 DENND5A PROK2 FBLIM1 GNG8 DOK5 DUSP15 CLXN TPSG1 CCL8 UBE2T CPLX1 EOMES SPC24 ENKUR SLC6A14 DST MEIG1 TPX2 LILRA1 SRD5A2 DNAH3 ADGB SNX10 DIO1 ZC2HC1A ZBTB7C GZMH PRMT8 BMPR1B ADAP1 SULT2B1 ICA1 DNAAF6 FAM184A CHN1 CCL18 H2AC4 ITGA2B SLC1A7 NALCN CENPU PKIA B3GAT1 DRAXIN LGALS4 SATB2 LAD1 CXCR5 ANGPTL4 CFAP70 EYA1 CD55 PRDM16 DLEC1 CD28 CFAP43 SUMO4 RAPSN CTSE MLC1 RAD54L CENPF RGS6 TMEM266 PTPN13 CSF3R CCNF PDZD4 TMPRSS6 MNS1 TOP2A TPCN1 SLC60A1 CCNA1 SPIN2A GFRA3 GCAT SPTBN2 ZNF578 CXCR1 DTX4 FGFR3 LYPD2 KCNK5 IFI44L STXBP6 COL1A1 CDC25C SRPX2 SELENON PCSK9 H4C5 CD1C MPO TANC1 KIF23 AZGP1 CTTNBP2 NEK10 LRRN3 RAPGEF5 DCLK2 FGFR2 H2BC11 PPP1R36 GPR153 BTLA IL22RA2 SLC16A10 HSPG2 CACYBP GK5 TEKT4 CD22 DNAAF11 MOGAT1 GCHFR NWD1 PHKA1 TPPP3 CIMIP6 MYO7B ADGRG1 KLRC2 NACC2 FRMD6 ZC3H12D MMP12 SPDEF COL4A3 PTPRK AOC1 IQSEC2 DKK3 CEACAM3 MICALL2 WFDC2 MAOA DEPTOR MAGEH1 GJB1 POR CDC6 LRRC31 DRC11 FOXP2 GPX2 SLAMF9 CAGE1 GTSE1 LOC102723475 H4C11 H2AC19 FMN1 KIF19 NEK2 CYP4F3 CXCR2 LPL SMPDL3A GALNT12 H2BC15 TAS2R30 IGSF9 MMP15 FAM124B DCDC1 RDM1 LEF1 ALPK3 FAM89A TMTC1 NR0B2 HSF4 CYP2A7 TRIL CXCL6 RHCG GKN2 DGKA SELENBP1 KIF26B NGEF CDKN2C KIF12 CEP78 ADSS1 NFE2L3 IL12RB2 LONRF2 IMPDH1 EMILIN1 RAP1GAP2 TMEM74B SLAMF1 DEFB1 FANK1 ETV5 H2AC11 KIR3DL2 CFAP107 COL27A1 AKAP14 PKD2L1 MELK KRT15 NCAPG ZDBF2 CD82 HCAR3 SKA3 JAK3 RACGAP1 INPP5F DNAH10 MME AADAT TNC KCNE5 SCD ADAM28 TSNAXIP1 LYPD3 CFTR TCTN2 DEPDC7 SAMD3 IKZF4 ESPL1 SPAG8 TRIM54 SPMIP6 DYNLT4 SPACA9 CDC20B SMC4 EDN1 FGR CFAP276 ALDH1A2 KHDRBS3 SORCS2 USP51 ID3 CRIP1 CDC42BPB DLGAP5 ACSM3 EFEMP1 NECTIN1 MAL POLQ HOMER2 SLC45A3 PPM1H ISLR MT1F FBXO43 CFAP73 HBB SGMS2 NFAM1 CXCL10 SEZ6L2 CES1 STRIP2 ITIH5 CELA2A CACNA2D1 MMP2 GLTPD2 SNAI2 CCDC74B GRIN3B CDK18 CLMP TLCD5 JPH1 PIMREG SLC22A17 SCTR CCDC78 PDGFRB DCDC2B VMO1 HS3ST6 C5orf63 RTKN2 AK8 SLC49A3 SIGLEC8 CYP7B1 IL20RA CCR7 ARVCF ZNF487 TNK1 USP18 RAD51AP1 CD3D WDR93 DPEP2 MMP24 ARMC2 TRPV2 MACROD2 CFAP46 SERPINA9 MLF1 IL4I1 CFAP53 KIF6 PTGS1 MMRN1 ADRB3 CDKN2A FBLN7 BNIP3 F13A1 FCGBP FBXO15 BGN ASF1B CHIT1 NSD2 SPON2 SLC19A1 GBP7 CAV1 PKP2 DGAT2 TNFRSF4 ACY3 LRRIQ1 AZU1 KIF9 MAPK11 SLC9A7 PLEKHA6 ADORA3 SH3BP5 STON2 GABRP ZBTB25 PRR15L RRM2 EGLN3 SVIL HS3ST1 COL16A1 FAM124A ANTXR1 BMAL2 SEC14L2 MAOB JADE3 FGF10 DNAH7 CXCL16 CDCA2 FAM222A STK33 CYP2F1 NTSR1 HJURP ARK2C H3C3 TTLL9 TRAF3 COL5A2 FHOD3 CA12 EBI3 POU2F3 GPR37 PLA2G2D DNAI3 MEX3A SFTPC CHRNA6 OBSL1 CD300C DYDC1 SPSB1 ADCY3 XKRX LGALS12 HCAR2 PLK1 SMIM1 RGS16 FOLR3 GOLGA8B PLLP DSCC1 GSDME HRH1 NEBL INHBB MBOAT1 CCDC8 BMP2K MFGE8 ZNF774 CDCA7 EVA1A ATP10B FBXL2 GPR19 GPD1 UPK3A TEKT1 RAMP2 SERPIND1 PLAAT3 TNFRSF10C TNS4 ADIRF MYL6B ADGRF3 SLC4A8 CCN2 CFAP299 CD24 C1orf210 GPR34 BCAT1 TESPA1 LIMS2 FBXO27 TNFRSF11A ACKR2 FAM24B DNAI4 MYBL1 B3GNT5 PLVAP WARS1 H2AC8 OAZ3 ALOX15 TIFAB CCN1 PRSS33 H2AC14 HBM DAGLA SPTLC3 VPS37C TIPE3 RMI2 ODAD1 AKR1C1 CCL13 HDIP1 EVPL DNAJC6 ADGRG5 PPP1R14A APOBEC4 COL4A1 ABI3BP ITM2C RIC3 PGBD5 FZD2 CDC25A SERPINI2 ARHGAP11B PLEKHH1 SESN3 GRB7 NUF2 VASN CDH24 KCNN4 ACSL4 ZNF703 RTN4RL2 PTCH1 TMEM100 WFDC3 DNAH12 VWA3A TMEM232 LUM AFAP1 PLEKHS1 ARHGEF39 C14orf132 GOLT1A MAPK15 TMPO ZBTB46 KIF11 KCNK13 HYDIN RAI14 GALM DIPK1B SMIM22 RAC3 PVR SPOCK2 KCNQ3 BHLHE41 PHEX LEMD1 BARX2 SLPI SGO1 POU2AF3 FABP6 TMEM212 NOL3 ACSL1 ZMYND15 CNTD1 APOC1 LTC4S RMDN3 CFAP54 LDHA TRIM59 MICU3 CCL17 NCAPG2 RAB3IL1 TNFAIP6 KCTD14 ASPM SOCS1 PRSS23 AKR1C3 TEKT3 VCL SLC6A12 LRRC18 H3C12 ENPP2 CST2 TOX3 CMA1 SEMA3A SPIN3 CKAP2L VEGFA GPR84 CCDC181 TMSB15B DCDC2 APOLD1 IGFLR1 MTUS1 PDPN AGMAT ABCA13 PLS3 KIF2C CIT POU2AF1 HTRA1 MESP1 TET1 OSCP1 CYP4B1 FBXL16 SLC25A15 MMP1 RAP1GAP KIT FAIM2 CACNA1D MT1E ZNF311 TKTL1 FUT2 OCIAD2 ECRG4 IL23A CD79A CORO2A ID4 NPHP1 TTK DRC10 ANKRD45 NUSAP1 SLC34A2 NKG7 FAM216B AK4 LPAR3 ALOX15B GLS2 METTL8 TMEM132A LDHD C2orf81 FYB2 EPN3 CFAP157 CHPF TMEM37 EGFR SPP1 PTX3 HPN YPEL4 FADS2 CIMIP1 PARVA CCNI2 GGT1 CFAP210 SYT17 TNFRSF25 MS4A1 IL37 CD5L SPINK5 SFXN1 H4C4 CHST9 INPP4B MYB LKAAEAR1 FBLN2 NSG1 SLC44A1 PRTFDC1 HAMP RSPH3 DMC1 HABP2 PRAM1 CLEC18A MIF ECM1 GCSAML CD84 B3GNT7 CXCL14 LIF KAZALD1 AUNIP NELL2 ME3 NLRC4 TRABD2A C1QB SAMD14 SLC4A11 GPR135 CFAP58 SHROOM1 RSPH1 MSMB SLC35F2 ANKRD35 EPHB4 PDE6G PON3 SBK1 ASB2 AMOTL1 TNFRSF19 HOMER3 CYP1B1 CDCA3 C1QA GINS1 PTGDS ZDHHC19 SNTN FGF11 PIH1D2 CYP27A1 VGLL3 SKA2 SIRPG POF1B FBP1 C1QC GATA2 H2BC17 IL21R WNT4 MRAS H2BC21 PIP PCLAF BIRC7 ADM2 ZDHHC11 AFF2 TMEM121 LTA4H EXOC3L4 MT1X H3C8 CATSPERT MMP23B WFDC6 EFHB TEKT2 TLR8 C9orf152 MAPK12 TTI1 PMCH LGSN PSRC1 LAMC1 AOC2 PIK3C2B SLCO2A1 SLITRK6 FGFBP1 CACNA2D3 RHBDF1 ENO4 SEPTIN4 C22orf23 ASAP2 MCF2L2 MXRA8 KRT4 CD70 CDA STK32B PTPRF STK32A DDIT4 NDRG2 GLDN PASK MFAP5 LMCD1 COL4A4 LATS2 EDA2R PXN NCS1 RGS1 TMEM150C DNAH14 TSPAN5 TSPAN18 BATF3 RAB30 H2BC18 ANGPTL6 ABCG2 DNAH11 MGST3 OXTR SLITRK4 TRHDE CFAP184 SLC52A1 SYT1 CD3G EPHA10 ABCA6 IGFBP4 SH2D1B EPB41L4A SPIRE2 MAF RASSF6 DOC2A ANKUB1 SIGLEC11 SERPINA1 CMBL S100A12 IL2RA CATSPERD SLC12A5 PLEKHG5 TMEM163 EPHA4 PLA2G7 S1PR5 ACSBG1 CRLF2 RNASE3 CFAP74 PAX9 B3GNT9 HID1 HAPLN3 PRSS12 PLA2G4F NOS1AP C1orf167 IFITM2 CMYA5 RIIAD1 CNTNAP3B CTLA4 EXO1 ZNF365 RAB25 DNAAF3 N4BP3 SUV39H2 H2BC26 PRKAA2 CDK6 RHBDL1 ITGA2 RND3 C20orf204 ABCC6 PTGS2 H1-2 NEURL3 DIAPH3 SACK1A SHISA2 SSMEM1 KLHL5 PSD IGF2 CLDN5 EFCAB12 GPA33 PRR36 FAXC CEACAM6 LHFPL6 SLC14A1 CCR8 EVC GNG4 SLC16A1 BLK TSHZ2 RASGRP3 MSR1 IYD WDR38 INSL3 SERPINB2 SLC7A7 CD1A TMEM255A HOXD1 H3C2 CD19 CAPSL TSPAN1 ARG2 ETV1 DEPDC1 CCDC39 SLC40A1 MISP ANPEP SLC22A31 SLC43A2 PLA2G4C F3 PCP4L1 CFP ROS1 ZDHHC11B LCA5L OVCH1 C4BPB GNG11 IRAG1 PLA2G10 FCRL2 IFI44 AFAP1L2 DCLK1 NEU4 C5AR1 TPSD1 PLEKHA5 RUMY3 TMEM53 CALB2 SAPCD2 H3C11 CEP126 MMP11 LONRF3 ARSL TNFRSF17 RBMS2 SDS FAM3D PIK3IP1 TPSAB1 C8A THBD SIGLEC6 SCG3 FLACC1 CYB5R2 PCSK5 MAP2 FHL1 CRLF1 MATN2 CEACAM1 PPBP FCRL6 ABCC4 CLEC11A VANGL2 CXCR6 SHROOM2 H2BC9 AURKA ZDHHC1 ZNF883 LRIG3 ARHGEF28 PRRT4 TLCD3A BCAR1 HOXB6 GRAP OSBP2 MMP9 CCDC33 CX3CR1 PSCA PNMA3 FRMPD2 CTRC KRT13 SIDT2 SORT1 RSPH9 PELI3 RSPH4A DENND2C SIRPB1 BCL2L14 ELANE HSD17B13 PRSS8 LITAF LRRC49 MAST4 TMEM190 UNC5B BFSP2 AGRP ZNF704 CES3 CHRM3 PKIB FAM229B TTC16 NHS KLHL32 EVC2 C1orf116 ZMYND10 TSPAN19 IL33R MT2A CABCOCO1 CCNG2 SH3BP4 E2F7 RIMKLA LYAR EEIG1 VWA2 ADAMTSL4 NETO2 DNAJC22 TSPAN10 H4C1 SLCO4C1 RAB17 ATL1 CFAP77 POLE2 RAD51 DYNC2H1 ACP5 NELL1 GXYLT2 CCDC150 MNX1 FILIP1 ERN2 LRRC34 ESRRG TCN2 CDCA5 COL26A1 CCND1 PLAT SLCO5A1 TINAGL1 CORO1B COCH GPR35 SPATA18 S100P GPRC5B LRRC71 H2AC21 DEPP1 CD209 NCR3LG1 MICAL2 NMUR1 ADH1B KLRC3 PECAM1 MEIS2 GPR82 EML1 AMZ1 C16orf46 CYP2A6 NCR1 CSGALNACT1 STIL PLK4 MALL CORO6 CFAP65 GGTLC1 HOXC4 HNF1B SPI1 CHCT1 PARD6G TSPAN32 DOK4 MIA CD5 NTRK3 DPP4 TIGIT ERICH5 APOD TSPAN9 ERBB3 IGFBP2 MUC16 RUMY2 CATIP MOK MKI67 MAP7D2 FGGY VNN2 NPDC1 SLC44A5 MTMR11 TRIM2 TOX2 HOXB2 CCND2 NKX2-1 PPIC FCGR2B TPD52L1 DRC1 NHSL2 GPR162 CTHRC1 RAMP3 PGF GIPC2 CD40LG OXNAD1 MST1R ALDH1A1 MRO CSF2 CCNA2 ABCB1 BEND5 TNFSF15 ATG9B TMT1B LRRC4 ARMH1 MND1 KCNK7 NT5DC2 TTN LGR4 CUL9 MEIS1 S100A9 DNAJB4 MACC1 ODAD2 GPC2 RBP4 COL5A1 CFAP263 STAMBPL1 DOCK4 NEURL1B GPRC5C F5 ST8SIA1 PRXL2B ZNRF1 TUBA4B APIP EFCAB6 TLDC2 TNFSF4 KLK11 TNFRSF13B CASK PMP22 MAK HSPA6 ARHGEF6 CD79B DRC2 TTC24 PCBP3 KRT7

Column: 40246_2025_829_MOESM3_ESM.xlsx-Supplementary_Table_5-Supplementary_Table_5_DEGs_in_Stromal_cells_were_identified_by_single-cell_analysis
Genes (1168): WNT3A C16orf95 HAGHL HAS2 LIMD2 ZNF436 GNAO1 COL14A1 MPPED2 ZWINT COL5A1 SIRAL2 CD209 ANKUB1 CYP2A13 ADAMTS2 HHIP DZIP1 TDO2 ANK2 CLIP3 TNFRSF13B TLR7 F3 MT1G METAP1D PHLDB3 XYLT1 ADCY3 RFTN2 CPNE5 C2CD4A GPD1 GPR153 ADM2 LILRA6 FGFBP1 FNDC1 FAM20C PLEKHH2 MMP9 NR2F2 B3GAT1 CD24 CXCR6 CYTH3 ANKRD22 CNTNAP1 VSIG4 CCL22 DPF3 FBLN2 HOXA2 TSHZ3 VWA1 BPIFB1 COX4I2 KIF20A TENM3 CXCL10 COL23A1 KLK11 GGT5 MUC21 LEF1 PAPPA PCDHB15 HEATR4 CNKSR2 EMP2 XDH KCNK3 CCL21 LRFN5 SCT EPHX4 TMEM132A CYP46A1 GPR3 C4orf46 CPXM1 CLEC11A FCGR3A C11orf97 PCDH9 SEMA3E HMGCS1 COL16A1 PDCD1 DPT MKI67 KDELR3 SNAI2 OLFM2 CD160 H4C8 MMP11 CPT1C OLFML2B TPSAB1 LAMC3 TRPC4 MT1F KCNK12 EVA1B DAW1 MMP16 PABPC5 SLC52A1 A2M TPPP TMEM178B EGLN3 NKX2-8 HDC FCN1 MZB1 PMEPA1 CHI3L1 RHCG SLC7A11 BMP7 GPC2 CSPG5 PTGES HHIPL1 PSRC1 RASL12 LRRC15 PAPLN RNASE2 PSAT1 MDFI H2BC5 MXRA5 P3H4 FNDC4 PRUNE2 COL7A1 S1PR3 NOTUM CCL17 S100A7 LZTS1 FFAR4 KRT13 IL21R WNT10A RHOH CAV1 SNED1 PASK ITGBL1 PLPPR4 IHO1 CYP2B6 TBX4 CALD1 NOTCH3 HOXC6 EPHA3 FGF1 SDK2 BOC COL8A1 PPFIA2 ELF5 HS3ST3A1 MT2A CILP2 MDK BICC1 ABCA6 TMSB15B FCMR PGF NKX3-1 HMGCLL1 SULF1 NCKAP5 C10orf67 STK39 CLCNKB APLNR SLC16A14 ISM1 MSR1 FDXR TPSB2 MAB21L4 P2RX5 STAMBPL1 AIM2 SARDH PDGFRB ZCCHC18 MYEOV NCS1 LGI3 COL11A1 KRT4 VAMP1 MMP12 EXOC3L2 CENPP CD34 SLC6A14 REEP1 LAMA2 CYP2A6 HTRA1 CDH2 HTR2B LYPD3 STEAP1 RNF128 HSPA12A CDYL2 KIAA1755 SLAMF1 IGDCC4 NBL1 EXOC3L4 FREM1 CBLN3 GJC1 SCG5 PWWP3B COL6A3 DIO2 PCDH17 CD5L ZC3HAV1L LAMA3 IQSEC3 ANGPT2 LRRC4B PLOD1 SHC3 PLA2G7 CA2 ADAMTSL2 VSNL1 COLEC11 NR2F1 PLCB1 SPRR3 CD19 PCOLCE GXYLT2 MYBPC2 LILRB1 CXCL13 MYBPHL CCDC102B LOXL2 FOXL1 SLITRK5 PDZRN3 GNAL PCDH7 FAM171A2 REM1 FAP TMEM130 SGMS2 FHL3 CACNA1H HBA2 RASGRF2 TUBA4B ITM2C FBXL22 SCGB1A1 ZNF519 IL23A CRABP2 SCAMP5 C7 SERPINH1 MUC15 CST1 GJB3 NCAM2 SYTL2 TMEM200C TRO SLC6A4 SPON2 MEOX2 GABRD TNN CTXND1 DPEP1 TESC COL18A1 CST2 CD79A SIRPG PARD6B IL2RA SPIB PRRX2 RIMS1 HSD17B13 HBZ MICAL3 GRP PCSK2 FFAR2 SSC5D ETV4 RAB3A LAT BLK HBG1 NPTX2 PCDHA10 CD1E UBE2C KIRREL1 MARCKSL1 GASK1B IGFBP5 ISLR CCDC184 F2RL3 NLGN4Y CRNN ASPN CYP51A1 GFPT2 SCN7A GNLY SPIN2A CAMK4 H2AC25 CAMP PLCD4 TMEM119 ADAMTS10 SOCS1 CENPF EIF5A2 GPR176 ELANE MMP1 GREB1 LTBP2 LGI4 TRAF1 TNIP3 TIMP1 STRA6 PRR16 THSD7B FGF11 ARFGEF3 UCHL1 TMEM132C ICOS CCR6 PCDHB7 EMILIN1 CACNB2 RGS4 TMEM233 CDH6 CD69 NETO1 MARCO SH2D1B CD2 SRPX2 PCSK9 SHISAL2A ORM2 MCOLN2 SNAP25 NELL2 ECM1 CYYR1 THBS2 B4GALNT1 HOXC4 ANO7 CACNA1C LTF KIF7 STEAP2 CSPG4 RARRES1 KIF26B ADAM12 ENPEP COL1A2 C20orf204 FMO3 OMD CNTN6 PODN SMCO3 NKG7 IRS1 NETO2 KCNIP3 SULT1C2 POGLUT2 CRMP1 GPM6A ENTPD1 PRKAR2B VGLL1 DNM1 LTB FAM78B H2BC21 PDE3A PI15 PTGDS CD27 MT1M LILRB5 CSMD2 NIPAL1 PABPC1L VPREB3 GLB1L3 CARMIL2 CD163 ADGRA2 SULT2B1 PAMR1 LGI2 ELFN1 UNC5CL FOXF2 CDA TMEM190 CXCL2 H2AC19 LAMB1 CHRD CRCT1 CX3CR1 CLDN2 GPR20 PLXDC1 H2AC8 IL6 COL6A5 ARHGAP28 PCDHB12 AFAP1 SPX CDK1 MOXD1 HEYL ACHE RARRES2 CXCL8 SMO HTR1F CD40LG FCER2 SH2D2A TENM1 RGS5 IGFL2 CCR7 EZH2 PTN AMPH SPP1 CHIT1 SGCD AURKB BHLHE22 HMGCS2 MS4A1 UNC13A DCLK1 MEX3B RMI2 PTCH2 SEMA6B BEND6 ATP8B2 ZEB1 APCDD1 LRRC17 CD300A GPC6 MT1E IGLL5 PCDH19 CTHRC1 SAMD10 ADAMDEC1 SLC12A8 ROBO1 SCNN1D DOK6 AZU1 CDH11 CHI3L2 GJB2 ARSI C6orf132 ST8SIA1 CCL19 CHN1 CCL11 SPRR1B SPON1 SCN2B NLGN2 FAM167B GPX2 SPRR2E BMPR1B NRXN2 CERCAM UCK2 CCDC141 RFLNB CD70 WIF1 P2RY8 COL8A2 C8B ZBED2 GUCY1A2 HOXB3 ITGA8 LHX6 ADAMTS16 CPS1 FBF1 PTGDR ADAMTSL1 CYP2A7 BDNF UPK2 VENTX LAMA4 HMCN1 GPX8 CHPF CRACD WNT2 KLHL23 LRCOL1 SPRY1 IRF4 HSD11B1 VTCN1 CXCR5 NAV3 SBSN APOBEC3A COL6A6 LOXL4 LXN C1QTNF7 ST3GAL4 TMEM121 CPNE7 ALDH1L2 IGFBP7 NUAK1 PHYHIPL UBD TNFAIP6 SLC6A1 DOK5 TRAF5 PDGFRA CEMIP STOX1 LIPG P3H1 NKD2 THY1 GFRA2 NRCAM RP1 ZNF208 PTGIR UNC5B C1QB CXCR2 SCN9A FSCN1 PAQR5 NFE2L3 AARD NFE2 LRRN2 GLI2 C6orf141 PXDN LUM CD6 KRT16 PABPC4L CLEC5A PALM2AKAP2 MEOX1 ENC1 C1QTNF12 LHFPL6 RND1 CXCL1 CNPY4 ADCY1 DUSP15 SERPINE1 MAL MSMB TYRP1 FOXP3 PODXL2 MAK SIT1 SMIM3 SYCE1 NUSAP1 BGN COL10A1 DPYSL3 PTHLH HRC EXD1 FCRL6 FAM162B CSKMT OLR1 WDR86 APLP1 HS3ST3B1 CLMP AZIN2 S1PR5 P4HA3 AGBL1 KLK10 COL15A1 C1R PODNL1 RNF150 STK32A ENOX1 MT1X JAM3 CXCL14 FABP3 SERPINE2 CTSK H3C10 TBX5 CXCL6 RGS7BP IL18BP SSPN DNAJC22 TMEM266 GREM1 UPK3B ANKRD13B PTP4A3 TSHZ2 TMEM132E FSTL1 KLRF1 PNMA8B CD79B LY6K VCAN TAFA5 KCND1 LOX CCR1 CDKN2A DNASE2B TMEM200A GRIP2 SCARF2 RNF152 MEST STMN3 GZMH TRABD2B MTTP H4C14 CACNA2D1 PRMT8 DUSP2 VWA3A NIM1K TTC39C RAB33A NAP1L3 FGFBP2 CDH8 CXCR4 KRT6A OLFML1 DCC FKBP7 KCNK17 NR5A2 F2R PAX9 IGFN1 HECW1 ADAMTSL3 RBP5 TNFRSF13C AZGP1 CD36 GKN2 WASF1 COL5A3 AFAP1L2 PIEZO2 PSD RFX8 CTSW FZD10 BMP5 TMEM97 RARB FAM13C SLC7A2 TINCR CFAP95 FBXL7 GPX7 SFRP4 COL22A1 ANXA3 SMOC2 NCOR2 ATOH8 C1QA SSTR2 IRAG1 NFATC4 SFRP2 SYNJ2 ZNF521 UPK3A DOCK10 ADIRF CLMB ANGPT1 CD1C SLC18A2 LGALSL NPW F13A1 CMTM2 AFF2 PLPP4 GFRA1 CLEC10A CD28 ZCCHC24 TRPC6 CXCL5 PLXNC1 WFDC12 RAB23 GPR35 RASEF PLA2G4E MSC VSTM4 TNFRSF18 SEPTIN4 PLAT ADRA2A MAST2 ITGA7 SOSTDC1 DISC1 HABP2 RCN3 MMP15 MSMO1 VPS37D EDNRA POSTN EPGN ASIC1 HOXB4 SLIT2 LSAMP ADAM22 TTN RPS6KL1 PALLD RERG HOXB5 PLXDC2 CYP2F1 NID1 JAK3 TWIST1 GUCY1B1 NALCN SPRR2A CLEC4E GLIS3 TYMS FHL5 P3H3 SLC22A31 AK7 CCNE2 HTRA3 ADGRB2 PCDH18 NFASC LTA LILRB2 GLI1 TNFRSF25 SAMSN1 HBG2 CDKN3 ANTXR1 SCG2 COXFA4L2 RBP1 GH1 PPBP S100B SACK1D HOXA6 MMP17 GATA5 COL3A1 IL17RD GLT8D2 UHRF1 MYBL2 C1QTNF6 NPB GALNT17 ITGA1 HSPG2 CFAP210 ARHGAP15 EGFLAM IGSF21 SPOCK1 CD22 KLRC2 KRT6C ITLN2 TOP2A CAND2 TGFB3 CDCA7 CCN4 OLFML3 LDLRAD2 FKBP10 CD248 HYAL1 FMO1 HBB TIGIT TMPRSS6 DGKA MMP13 POPDC3 ANKRD35 GRM8 CCL20 ADAMTS7 SAMD11 HMOX1 CLDN8 APOH TRIL FIBCD1 SALL4 STON1 CSF3 PRRX1 MMP14 LOXL1 ADAMTS5 KRT15 CSDC2 PCDHB10 FHOD3 MGP UBASH3A ELN NKD1 FAT4 GAREM2 SV2A KCNE4 HAAO LGR4 PGGHG FABP4 NT5M RBP4 KIF23 TNNT2 LRRC4 FRMD6 CYP11A1 LBH CDH15 SYNDIG1 ANKRD1 CEACAM8 AHSP ATP8A2 TNNC1 MT1H SLC16A2 TRAT1 FAM171B THBS4 CCR4 UNC5C KCNQ5 MARK1 MMP23B TAGAP LRRC36 SNAI1 COL6A1 PTCRA MCAM SERPINF1 FGF13 FXYD2 PCDHB4 PSTPIP1 CPA3 ASPHD1 KLRD1 HAPLN3 CXCL9 FLT1 L1TD1 MESP2 SLC16A7 MAP1A OSM TEDC2 INSYN1 COL24A1 ROBO2 VNN2 CD5 MFAP2 C1S NREP ANXA8 HEPH FRZB NOG SCD5 TMEM158 DUSP4 PIWIL4 WNT11 HBM SHISA2 FATE1 CCR10 LILRA5 CYP7B1 BASP1 FCGR3B ADAMTS12 PRIMA1 MFGE8 SRRM4 EGFL6 MESP1 SUSD3 NID2 CIB2 COL5A2 RYR2 JCHAIN DENND2A VMO1 SLURP1 MUC3A SLC2A3 ACSM3 NECAB1 GNB3 PRF1 TPPP3 ZNF454 CCL26 SEMA7A COL6A2 DDIT4 LDLR LY9 GZMB LBP SUGCT AEBP1 GAS7 RASD2 S100A12 VSTM1 ADD2 SDSL KCNJ2 ASPM ESM1 ADGRF3 CAMK1G PRC1 COMP TNFRSF4 IKBKE PLVAP IGFBP2 MGAT3 CTSE MMP2 LYZ CILP SYNDIG1L HOMER1 EBF1 SBSPON GZMK CTSG TENM4 BTLA SLC26A9 ADAMTS14 TPX2 EVC TFPI2 ORM1 DACT3 PCP4 PRTFDC1 ISLR2 BICDL1 PRELP PIK3R6 SRRM3 FBLIM1 NDC80 CD200 HIGD1B P2RY10 HIC1 FSIP2 C1QTNF4 CTLA4 ZNF667 AGRP ADAM19 CALML3 NCR3LG1 GPR87 LTBP1 C1QC LY6D MICALL2 ECM2 TNFSF4 SHISAL1 MYBL1 NOX4 LINGO1 CXCL3 ADGRG2 SERPINI1 NPTXR HGF RAMP1 ITGA11 ANGPTL2 ITK VASH2 IL4I1 KIR2DL3 ENPP3 H2BC18 EDA2R CCDC28B TMEM200B CD3D PKHD1L1 COL4A1 MXRA8 BAAT RASL11B SPMIP8 CYGB RASGRP3 SGIP1 DDR2 TMC8 MME CLNK ODAM DSCC1 FHIP1A SLC67A1 SYN1 PKNOX2 HOXB2 FOLH1 NHS DACT1 ADAM8 MEIS3 PTH1R FOXS1 TESPA1 ROR2 ACAP1 TBX21 LUZP2 PYCR1 ANO1 ZNF469 GPR34 MAP1B LAMP5 BRSK1 TNFSF11 RGS3 ALPP SCGB2A1 GATM NEGR1 SH3PXD2B COL4A2 PRDM6 CD3E H1-1 NTM IL20RA DERL3 IGFBP3 FBN1 SPARC HBA1 COL1A1 RHBDL1 ZC3H12D UCN3 RCAN2 PDGFD

Column: 40246_2025_829_MOESM3_ESM.xlsx-Supplementary_Table_6-Supplementary_Table_6_Significant_eQTLs_MR_results_between_the_expression_of_druggable_genes_and_NSCLC
Genes (247): LPAR3 CYP11A1 CCRL2 PRKCZ CPA3 IL32 EPHX2 GYPC CALM1 SCGB3A1 EPHA1 H1-0 ADRB1 B4GALT1 C4BPB IL17RB AKR1C2 C4B UTS2 FPR1 CD151 QSOX1 APOM LY96 TEC ABCA1 KCNQ1 KIR2DL3 KCNJ15 NENF FCGR2B STK38L VDR ELANE CTSW MAPK11 EFNA1 ICAM3 GPA33 TNFSF14 ID1 CBR1 LMTK1 CHI3L2 IFIT1 MPZL3 TYMS ITPR1 PTGIR SERPINB10 HLA-DQA2 PTPN13 CMKLR1 SIRPB1 CSK ACP3 SLCO4A1 PIK3R1 COL13A1 OAS1 ACTN1 GPR84 CD52 F11R LEPR LTB IRAK2 ADAM12 FKBP9 CD244 LATS2 ITK TK1 GRK5 AMPD3 LNPEP LAMA2 DDO CD53 COL5A3 KLHL5 IGFBP7 CASP6 CD33 COL4A2 TMEM123 CLU CD70 VEGFA H4C8 CD36 TOP1MT PTK2 IFNL1 CD163L1 PLOD1 BLM LTBP2 COL6A1 CLCN2 CCL4L2 CD1E CDA CDC42 TNFRSF4 ITGAX CCR6 PRKD2 MERTK PPME1 KCNG2 ITGAL PKN1 MAPKAPK5 S1PR1 PARM1 ATM SLAMF7 CCR4 NR1D1 RGS12 ORM1 TCN2 KIF11 ADORA1 KMO GSN TYMP CASP8 CTSK SECTM1 CXCL5 MAPK6 DAG1 AGER SLCO5A1 MVD C3 GPR153 EPHX1 IFNGR2 PROS1 H4C5 SLC40A1 TNFSF12 CCR1 SORD KCNH2 PRKCB H1-2 RPS6KA2 MPI SERPING1 GPX3 PCSK7 SLC2A5 PDE6G ENGASE WEE1 MMRN1 LAIR2 SULT1A2 GALNS EDN1 VKORC1 PIK3IP1 CDK8 HLA-B CXCL10 CREG1 WNT3 CD40 ATP1A4 HLA-DRB5 ACP5 JUN FPR2 TNFRSF9 MAP3K6 TGFBI MYLK4 TNFSF10 MS4A1 VMO1 FBP1 C4BPA CX3CR1 CNGA1 DRAXIN PIM3 PIK3C3 PTPRS GPLD1 CD55 F2RL1 FCGBP ALOX15 TRPC3 IL6R CHIT1 CACNA2D3 PRKD1 TPSAB1 ADAMTS10 COL9A3 ITGA4 AURKB CD2 ANGPT1 TNFRSF11A ALDH5A1 SCNN1D C5 CXCR4 PDE9A HFE KLRB1 ANXA2 RNPEP FCRL6 SUMF1 SLC28A3 IFNG P2RY13 SPHK1 BAMBI CYP2D6 ADAM8 DUSP3 BTN3A2 IL18 GPX1 NR2F6 ENTPD1 IL1RAP MUC4 CLEC11A KCNN4 LAMB2 PTPN22 STK4 GRN SLC12A7 FCN1 OBSCN HKDC1 GPX4

Column: 40246_2025_829_MOESM3_ESM.xlsx-Supplementary_Table_7-Supplementary_Table_7_pQTLs_MR_results_between_the_expression_of_druggable_genes_and_NSCLC
Genes (105): C3 IL32 TYMP PTK2 CD40 CDC42 ID1 DAG1 CREG1 ELANE RNPEP PTPRS MVD CTSK C4BPA MAPKAPK5 CD33 CSK SCGB3A1 VDR FCGR2B FCRL6 AURKB TCN2 CD55 SORD KLRB1 FBP1 SERPING1 B4GALT1 PTPN13 GSN CXCL5 SLAMF7 PROS1 IL6R CHI3L2 DUSP3 H1-2 ACTN1 CLU ADAM12 CACNA2D3 GPX1 TNFSF14 ENGASE ACP5 TGFBI BAMBI TK1 TNFSF10 OAS1 CLEC11A SPHK1 GRN MAPK11 JUN ENTPD1 ITGAL TPSAB1 C4BPB NR1D1 TNFSF12 IFNL1 AGER KIR2DL3 SIRPB1 PDE9A CASP8 CXCL10 PRKCB VEGFA PRKCZ IGFBP7 FCN1 IL1RAP CD70 EDN1 CHIT1 UTS2 APOM CD36 ANXA2 TNFRSF9 LEPR SUMF1 CBR1 PKN1 ICAM3 ALDH5A1 COL6A1 TYMS TNFRSF4 IFNG SECTM1 IFNGR2 ACP3 COL13A1 CD244 C5 ANGPT1 EPHA1 TEC PCSK7 IL17RB
